Gene lists read by software from the paper's tables and supplementary files (Rummagene). Names were converted to human gene symbols, whatever the organism studied; row order is not kept.

Genes (5): CSF1R, FOXL2, OLA1, PTEN, STAG2
Column: Table1.docx-0-Unnamed_0

Paper: PMC12611910
